Paper: PMC3823392
Source: Rummagene, which extracts columns of genes from supplementary tables. Genes are given as human symbols even where the study used another organism, and not in the table's order.

Column: ijo-43-05-1368.pdf-3-Gene_name
Genes (5): NPL, GNE, NEU1, ST3GAL6, ST6GAL1
